Paper: PMC5225660
Source: Rummagene, which extracts columns of genes from supplementary tables. Genes are given as human symbols even where the study used another organism, and not in the table's order.

Column: v1.xml-Table_3-Target_gene_Abbrev
Genes (21): ADAM15, ADGRG2, ATG4A, CCL25, CCR7, CCR9, CXCL8, FOS, HOXC10, ICAM1, ICOS, IL10, IL6R, MMP24, MRC1, MYD88, PLCB1, PLCB2, PLCB4, PRKCA, THBS1
